Source: Rummagene, which extracts columns of genes from supplementary tables. Genes are given as human symbols even where the study used another organism, and not in the table's order.

Genes (10): CARTPT, POMC, BCKDK, BCAT2, TFRC, PMCH, GAPDH, NPY, HPRT1, BCAT1
Column: nutrients-06-01364.pdf-0-Gene_of_Interest

Paper: PMC4011039
